Paper: PMC9433379 (part 1 of 3)
Gene lists read by software from the paper's tables and supplementary files (Rummagene). Names were converted to human gene symbols, whatever the organism studied; row order is not kept.

Column: 41418_2022_970_MOESM5_ESM.xlsx-Sheet_1-Supplementary_Table_4
Caption: and 711 downregulated genes were unresponsive to erastin (p value < 0.05) (Supplementary Table **4**)  Supplymentary Table 4
Genes (544): AMIGO2 STK35 IKBKG DGCR2 SH3GLB2 HNRNPH1 E2F1 MOCS3 HGS ZNF791 RPL10 KEAP1 INPP5E FAM174A MIOX VPS37C TSC2 CREBZF TRMT61A MED23 ZDHHC11 KIF1C MRPL3 CARD9 RABIF MAMDC4 TUSC1 CXXC1 CDKL1 MRS2 BEND6 RFNG ENTPD6 RNF166 CRAMP1 ALDH18A1 CDC37 NAAA SLC34A3 MEGF6 LAMB1 ENGASE DNPEP SBF1 TMEM38B ASPHD1 GADD45B HOXD8 RPS18 WDR13 TNK2 NPRL3 DLX1 DUS1L SERPINH1 TKT BET1L NLRP1 QRICH2 MC1R RNH1 CLN8 DHX34 PEPD DDX27 ZNF592 NEURL4 ZNF624 HPS1 USF2 TP53 QTRT1 CITED2 MT-CO2 E2F4 PIP4K2B MPP3 TICAM1 UHRF1 POU6F1 NACA TSC1 ELMO2 RPS19BP1 RABGGTB RPL19 PIGH THOC1 INO80E TMEM14B GABBR1 BLVRB RPL32 TBC1D24 GUSB PDPK1 SEC31B ZNF195 LIAS SRM IRF2BP1 GBP5 RRP1 ESPN ALKBH5 SFSWAP SCN3B CHKA C2CD2L LTB4R LRRC75B MIB2 RECQL5 SOCS3 CAMK2N2 DCAKD ZNF839 LZIC KIFC2 PER2 ZNF646 RIN1 CCN1 ITPA NMNAT3 NUDC DCAF4 ZNF202 CEP164 ZNF749 AJM1 CEP250 KLHL26 ITPRIPL2 TMEM109 FAM50A HAP1 CDCA7L AGAP3 TEF GPC1 BLOC1S3 RHBDF2 GAA AMH TIPIN KLHDC4 ZNG1A COMMD10 RPL9 IDUA DVL1 RFX3 VTI1B LAMC3 NABP2 CRCP BTRC ZNF3 PFKL CDCA7 ERCC4 GPAA1 FKBP10 CHCHD6 LMNTD2 ISL2 EEF2 ABT1 RPS6KA4 NDUFB7 MZT2A TNFSF4 KMT2B ZBTB40 LTO1 PLEKHM2 ANKRD9 CUL9 PHF8 PAQR4 CYP39A1 MB EFNB1 PRSS56 CADM4 CROCC NUP210 UTP11 MRNIP ECE1 HMX3 ZNF286A TAF7 MT-ND5 CTSL FBXO31 SIGMAR1 EMC10 INPP4A RXRA ADCK2 SF1 SART1 IRGQ SSNA1 RPS7 PABPC4 HIRA FAM149B1 PAXX DBP ATP5F1D SECTM1 EOLA2 TMEM250 ZNF594 PAQR6 IFRD2 CFD PSTK ZNF358 FAM171A1 OTUD3 KCNC4 ZNF764 NOP56 VPS72 MRPS2 KIAA0753 CEND1 ZNF500 RRP1B METRN PQBP1 TNFRSF10D BRI3BP MT-ND1 SPHK2 HR MAPKAP1 SRF MARS2 RPS12 PEMT STRIP1 LRRC27 MCIDAS FAM193A GPR153 CBFA2T2 ZBED4 SLC25A51 TBC1D9B PRAG1 RPL13 GNG13 TUG1 AKR1C2 THAP3 THYN1 PPIF ENC1 NCOA7 SKI CLCN4 MAD1L1 ZNF497 FBXO41 CCN2 LZTFL1 PRPF3 CLDN15 IER5 RGS20 ZDHHC8 BMP8B CEACAM19 NOTCH1 SERTAD2 SLC39A6 HSPA8 MT-ND6 VAT1 EVC ETV2 CHMP1B TSPOAP1 CLBA1 HSPA1L FAM91A1 FOXL2 SH3YL1 FBXL14 PRMT2IP ODC1 FKRP RXYLT1 TNFSF12 TMEM134 STX4 PPP1R14B RPL27A STX8 AUP1 GOLGA8A TXLNA OPLAH SYMPK BTBD2 AKIRIN2 VAMP2 ENDOV CST3 CILP2 TAF3 PIM1 BRF1 SLC66A1 BRMS1 MAPK12 ZNF333 NDUFA13 TPBG THAP4 TNFRSF25 MRPS18A IMPA2 PER1 GGCT SLC22A15 PPP1R3C TFEB DNAJA4 NDUFAF6 TGFBR3L POLE4 ARHGEF7 PRKCSH TMEM115 EOGT CPSF7 FNBP4 CRY2 GSTO2 RPS2 PTPRU ZNF776 ABL1 CPNE7 CTTN WDR73 EIF3G IGHMBP2 CTU2 P4HTM NCKAP5L TLX3 XRRA1 DUSP6 VPS28 NMI GRIPAP1 HEMK1 DPP7 TRMT1 PMVK MYBBP1A NVL RRS1 KIFC3 SLC16A8 GGN SMAD7 AP3B2 CCDC78 MAP3K11 CDKN1A BEND3 FOSB ASCC2 C17orf75 PPM1E MT1E SLC13A4 DDX31 PLIN4 MST1 ZFTRAF1 NOSIP LHPP PRKX SLC16A5 USE1 LAP3 NUCLEOLIN NDUFS8 RPL6 MRC2 SAMD1 COX11 KARS1 TIMM50 MAN2B2 PCBD1 ANKZF1 FBXL16 SDCBP2 UTP14A EPHX1 MNT ARHGEF17 CRTC1 TRIM14 SARM1 SPATA20 BAP1 GOSR2 SIX2 GOLGA8B EZH1 SLC25A22 OBSCN ACD TBCC GIGYF1 ZNF251 USP20 PRX BBC3 STMN3 ENOPH1 ARGLU1 WIPF1 CCNL2 ADGRG1 KLHL21 AP5B1 CCDC112 POLR3E PACS2 ZNF622 MCF2L2 SLC25A37 SNED1 LRIG1 NPIPA1 ALKBH4 TANGO2 RTL6 LENG8 BANP KRABD3 MYH9 ING5 PPARD HSPA1B EN2 DUSP1 LRRC47 PPP1R3E AP3D1 OSTM1 PRCC MX1 TOP1MT SEC61A1 SACK1A YTHDF1 SACK1G YJEFN3 NUCB1 ATP6V1G1 TRPM4 ATP5F1B ZNF296 SERPINI1 GOSR1 DGKZ RAB12 SGSM2 SCAMP3 SRPRA PPP6R1 PIGT BCL7C PSME3 SPRED3 SENP5 YEATS4 TIMM10B RAB11FIP3 CYP27B1 DDRGK1 NDUFV1 NDOR1 SHANK3 COQ4 C12orf76 POFUT1 RIMS4 STX10 WNT9A SRR LAGE3 ZNF302 ZNG1E NCOA5 MCRIP1 ZMYND15 NIP7 PA2G4 NEBL VPS41 ENOX1 LTBP4 NSA2 GTPBP6 MBD3 ARMC5 SPSB1 MKKS ENOSF1 TESK1 DHRS7 TMEM184A TSR3 GCLC RPS27 SIN3B SPINDOC FBRS RHBDL1 RPS13 FAAH PHLDA3 PRICKLE3 IL3RA RBMX2 HSD17B10 PATL1 HES6 RILPL1 EGR1

Column: 41418_2022_970_MOESM5_ESM.xlsx-Sheet_1-Unnamed_1
Caption: and 711 downregulated genes were unresponsive to erastin (p value < 0.05) (Supplementary Table **4**)  Supplymentary Table 4
Genes (541): MCRIP1 NCOA7 FAM171A1 GOSR1 EGR1 CEP164 GPR153 NLRP1 PAQR6 NUP210 TAF7 POFUT1 PRSS56 PPARD TNFRSF25 SLC16A8 PER1 NDUFB7 STX4 EZH1 KRABD3 TIMM50 HNRNPH1 EMC10 ZNG1A LTB4R CITED2 TOP1MT TRIM14 TFEB AMH STMN3 PRX BRMS1 ZNF646 RPS19BP1 PLEKHM2 EEF2 ZNF764 DDX27 PMVK BEND6 IDUA RHBDF2 TMEM109 POLE4 TXLNA MRPL3 DGCR2 PABPC4 BRF1 LIAS RILPL1 EFNB1 TUSC1 AUP1 MAN2B2 HSPA1L SIX2 CEND1 GGN ARHGEF7 GSTO2 DPP7 OTUD3 PACS2 ABL1 FAM193A TANGO2 RPS7 MRPS2 IRGQ BANP NCOA5 LAMC3 CST3 SRM THAP4 HSD17B10 UTP14A NACA MEGF6 CDC37 QRICH2 KIAA0753 SBF1 OBSCN ENGASE ZBTB40 CCN1 KMT2B CDKN1A TSPOAP1 MRS2 TIPIN CUL9 RPS13 LRRC27 BLVRB CCN2 MPP3 STK35 NCKAP5L PPM1E RPS2 THOC1 CAMK2N2 ENOSF1 LAGE3 MYBBP1A NOSIP ATP5F1B CRTC1 NEBL NMNAT3 ADCK2 CDCA7L IL3RA RABIF TLX3 IFRD2 SRF LTO1 SPHK2 NDOR1 NSA2 NUCB1 SPINDOC GIGYF1 RGS20 FKRP HSPA1B FBXL14 PIP4K2B KARS1 PIGT PIM1 P4HTM CCNL2 SENP5 AGAP3 FAAH TMEM134 TMEM250 STX8 SFSWAP KLHL26 TMEM115 METRN VPS37C GNG13 MZT2A SH3GLB2 LENG8 NABP2 IER5 COX11 BEND3 RPS12 RBMX2 GGCT CHKA MB WIPF1 ELMO2 ZNF3 MX1 LMNTD2 CHCHD6 CFD FBXO41 WDR13 SEC61A1 RRS1 ESPN C17orf75 TUG1 PQBP1 RXYLT1 SGSM2 TRMT1 TICAM1 YEATS4 MOCS3 DUSP1 ANKRD9 PAQR4 SLC25A37 CLDN15 SART1 DHRS7 ZNF592 EIF3G SACK1A CROCC SLC66A1 PRCC RHBDL1 MAPKAP1 SMAD7 KEAP1 FBXL16 PER2 ZNF776 PHLDA3 PPP6R1 THYN1 RPL13 VPS41 TAF3 RPL6 GADD45B MST1 TRMT61A IRF2BP1 LOC122513141 GOLGA8A GPAA1 NDUFV1 MAD1L1 HIRA COQ4 PPP1R3C CEACAM19 SH3YL1 PCBD1 MT1E HR ENTPD6 CTTN ZNF202 PEMT TKT CHMP1B RPS27 RTL6 LOC102724428 ZNF622 PRICKLE3 TESK1 GTPBP6 MRNIP RIN1 CREBZF ARGLU1 NOTCH1 PSME3 NPIPA1 PPP1R3E NDUFAF6 TMEM184A ZMYND15 RFNG RPL27A USE1 FOXL2 AP3D1 MED23 C12orf76 STX10 SPSB1 PIGH RPS18 RRP1 ZNF594 DLX1 ENDOV HPS1 ZDHHC8 CDKL1 CYP27B1 TRPM4 VPS72 SPATA20 SKI CXXC1 ZFTRAF1 NDUFA13 STRIP1 TNFRSF10D NMI MAP3K11 RPL9 MYH9 PEPD USF2 WNT9A TBC1D9B PHF8 SIGMAR1 GOLGA8B INPP5E AMIGO2 FBRS ZNF296 DCAKD USP20 ACD NEURL4 VPS28 FKBP10 SERTAD2 ZNF791 MAMDC4 MIOX RRP1B FAM91A1 MCF2L2 MKKS CRCP PAXX NUCLEOLIN UTP11 SOCS3 CBFA2T2 MRPS18A SLC25A22 MC1R MNT UHRF1 ASPHD1 ZBED4 MRC2 SACK1G MIB2 DUSP6 ALKBH5 RFX3 DBP BTBD2 TSR3 SERPINI1 PFKL KLHL21 SDCBP2 DHX34 MBD3 VTI1B LHPP TNK2 ZNF195 BLOC1S3 ENOX1 TBCC BRI3BP LRRC75B GABBR1 CDCA7 IGHMBP2 SLC39A6 CADM4 HGS NPRL3 ING5 OPLAH FAM50A LTBP4 SLC13A4 IMPA2 THAP3 RPL10 CCDC78 NAAA LZIC AJM1 AP3B2 VAT1 AKR1C2 BET1L LAMB1 CPNE7 ZNF286A SRPRA AKIRIN2 DUS1L TNFSF12 NOP56 SLC22A15 TNFSF4 PPIF ODC1 RIMS4 RPL19 KCNC4 GPC1 ITPA IKBKG SAMD1 KIFC2 GOSR2 XRRA1 SNED1 ZNF251 SEC31B ENOPH1 TEF PRKCSH MCIDAS RXRA FAM149B1 DDX31 ZDHHC11 ZNF500 SECTM1 ZNF624 DCAF4 RNF166 ARMC5 LZTFL1 OSTM1 CTU2 SHANK3 RAB11FIP3 CRY2 SLC16A5 LRRC47 SLC34A3 SF1 HMX3 BCL7C CARD9 TSC1 LRIG1 SLC25A51 SYMPK ZNF749 ITPRIPL2 RPL32 RPS6KA4 E2F4 YJEFN3 DNAJA4 ERCC4 ANKZF1 TGFBR3L GRIPAP1 HAP1 YTHDF1 TP53 ASCC2 HES6 POLR3E RNH1 FNBP4 CLBA1 LAP3 ZNF839 CLCN4 FBXO31 CLN8 SARM1 ATP5F1D TBC1D24 GUSB KIF1C CRAMP1 EN2 WDR73 ALKBH4 BBC3 DVL1 ZNF497 RABGGTB CTSL BTRC SIN3B NUDC ATP6V1G1 TMEM14B ZNF302 CPSF7 HSPA8 HEMK1 ZNF358 CCDC112 CEP250 TPBG NIP7 EPHX1 INPP4A PRAG1 KIFC3 BMP8B ISL2 ETV2 PLIN4 KLHDC4 ALDH18A1 SSNA1 EOGT TIMM10B DNPEP QTRT1 CILP2 SERPINH1 PATL1 DGKZ MARS2 HOXD8 COMMD10 E2F1 NVL ECE1 ADGRG1 SCN3B PTPRU ZNF333 PSTK TSC2 EVC SCAMP3 CYP39A1 FAM174A SPRED3 PPP1R14B DDRGK1 ABT1 NDUFS8 INO80E PRKX SRR RAB12 PRMT2IP PA2G4 AP5B1 BAP1 EOLA2 ARHGEF17 C2CD2L ZNG1E PRPF3 POU6F1 FOSB MAPK12 VAMP2 RECQL5 GCLC GBP5 GAA ENC1 TMEM38B

Column: 41418_2022_970_MOESM5_ESM.xlsx-Sheet_1-Unnamed_7
Caption: and 711 downregulated genes were unresponsive to erastin (p value < 0.05) (Supplementary Table **4**)  Supplymentary Table 4
Genes (632): PRRC2C IDH2 GNAI3 HLA-DMA CNGB1 DEPDC7 TFB1M ALDH7A1 ELOVL5 UQCRB CENPM TMEM45B TMT1B HRH1 E2F8 PLEKHH2 FPGT RNF122 TENM3 CILK1 MAPKBP1 WASHC4 TMOD3 SLC16A6 TMEM92 TFAP2C DYSF RRAS TUBD1 OSBPL9 FAM111A RAB32 ANXA2 INHA DDX46 NUP37 PDE4D UTRN DZIP3 ZFX ADNP CASP6 XPO6 RPA3 FER EPB41L4A CD83 RPP30 STAU1 MS4A7 NRXN3 ARHGEF12 SEC62 ALDH9A1 VWA7 GABRQ MYO7A MCM10 NDUFS1 TENT5C KAT7 RBMS2 THOC5 PDGFRB MRPS18C FNDC3B ITSN1 BCKDHB ARHGAP5 STC1 MELK CHML PRKCH GABARAPL1 PPP6R3 COG4 NXNL2 ZNF407 LRBA PRSS8 U2SURP AGPS RAB27B ITGA1 CALB2 KLRG1 BLM PALS1 ETNPPL PICALM KPNA7 CCNG1 C9orf152 TIMP2 ITM2B MBOAT1 MRPL33 ATP11C TBC1D8B BTG3 SERPINA1 ANXA8L1 PRKDC RARRES1 CHRNA4 APEH PHKB USP48 NSUN6 OBSL1 CCDC68 FBXL2 MSL1 MILR1 AFAP1 PLCXD3 ANKRD17 CTSV GOLGB1 PRRG1 PLAC8 UBASH3B CAMK2G WNT5A PEAK1 FRK IWS1 STARD10 ZNF641 STMN1 EGFR PSMC1 BICC1 MYO7B LSM3 PAPSS1 LRP1 KIAA1143 SRGAP2 APOBEC3C CRBN ITGB8 HSD17B4 SQOR SLC30A3 ADSS1 ST7 NFYB ETAA1 C2CD3 GJB5 TNFSF13 PPP2R2A BOD1L1 NDUFS5 DEPDC1B ATOSB ACTR6 GNAI1 SDC4 PSMA5 CD55 TBC1D23 ARNT CMC2 LIN9 FANCI ABRACL KNTC1 FERRY3 ADGRG6 HES2 HAUS8 PTPRQ PDS5B RAD54L SLC16A7 RAB8B ANKRD36 OLR1 PTPN2 HIF1A ACP2 CBX5 DGKH AAK1 TMBIM1 NUDT15 CEP76 MRPL22 PRMT5 TAOK3 CCT4 MBOAT2 DIXDC1 ACOT9 SMARCA5 MAD2L1BP LRRC42 COX17 RHBDL2 STK17B USP12 KMT2C IGFBP6 GPR37 PTPN12 VIRMA PHF23 CPS1 CBL SOX15 KCTD3 SEMA3C DMXL1 EEF2K EEFSEC S100A6 RAB9A UBL5 FUNDC1 ABHD17B NDUFB3 UBE2L3 CHST11 ANO10 PDCD4 OPN3 NREP FRMD4B ANK1 LRRC20 CA5B FBXL5 CEP44 GBP3 SELENOI GGT5 TESMIN GMDS RTN4IP1 MAST4 ZNF326 RCOR1 HPSE AFG2A RCCD1 SNRPG SCARA3 PTPRH WDR41 TMA16 ZWILCH ZFC3H1 MBNL3 MUC5AC TGFBR3 KCND1 CS ANKRD50 E2F7 ACSL4 PTPN6 RAB26 BTG1 SLC27A1 SDR16C5 PCF11 BARD1 CPT2 RDH11 LYPD6 RC3H1 RIF1 ACSL3 TDP1 MAGI3 OSBP2 DTL FAM107B BMP2 HERC1 LEPROT KREMEN1 TRNAU1AP SMC2 EPG5 ASIC1 MYCL KLHDC10 WFDC1 RIMKLB OSR2 HSD17B11 TM7SF2 STOX2 RAD21 IL18 CACNA1E SPON2 SRBD1 WNK1 RAB8A NIF3L1 CDC27 BRIP1 EIF5B MYO1E UVRAG PDE3A WSB2 RALA PSMD12 RBM27 MED14 MIER1 NECTIN2 DOCK4 SPTSSA RAB21 TLCD1 STXBP1 IQGAP1 SREBF1 HPGD P3H2 MOB4 IRF2 PANK2 DHRS3 DSN1 TMEM60 RFWD3 ZNF462 TDRKH SPTBN1 TRAPPC1 NEMP1 BRCA2 GBP1 RARG MLH1 ATP7A OLFML2B MACF1 RB1 ENSA SUGT1 SAMD8 ROBO1 CEP295 KPNB1 SOX13 MAN1A1 PJA2 GALNT7 DAPK1 BBX MPP7 SUMO3 CNTRL GLB1L LRRFIP1 TSN DRAM1 ERAP2 FAM120C ARHGAP28 SLC25A35 PSRC1 ADD3 CSE1L ARHGAP29 MGME1 PAM RAB42 SELENOP USP24 GRAMD2B PARP8 MYCBP2 PHLDB2 C18orf54 CDH16 REPS2 CLMP MPHOSPH8 FRYL SMAD2 PSMB1 RPS6KA1 CXADR PARP2 CUL4B C19orf53 HID1 ETV1 MYL12A H2AC11 SIDT2 PLS1 MAPK1IP1L SSH2 TBL1XR1 CYP3A5 MPV17 TSPAN11 RXFP1 ERI1 CENPQ SEC14L1 NSL1 NFATC3 LMNTD1 ELOVL2 H1-0 PLEKHA2 SLC37A4 TMTC2 CAMK1D PRKCD SVEP1 IFIT1 DARS2 KMT2E RNFT2 PHIP RAD1 TRIM69 PGM2L1 SAR1A ERC1 FGD6 FABP3 MAP2K6 NDC80 SLITRK5 NBEAL1 SWAP70 NF1 PNRC2 HSP90B1 RASSF8 PCID2 CSGALNACT1 RYR2 ATAD2 MCM8 LPIN2 NUMB TTLL5 RNF11 CTTNBP2 CNNM2 PIK3CA EXOSC7 LPCAT4 VDAC3 HDAC5 PPT1 PPP2CA LRR1 EPHB2 SKAP2 NIPAL1 TCEAL8 RCC1 DYNC2H1 FAT1 MAP3K14 NLK C1S RNF182 ROCK2 ERCC6 AQP6 H6PD ASZ1 BBS10 SPR VPS13C DENND4A NXPE3 SORL1 EFEMP1 CKAP2 SEC23A DOCK11 SCAF11 KIF3C MLLT3 RAB31 RLF USP4 IMPA1 CSRP2 ATP5MG RAPGEF3 CACNB3 PLLP HIP1 EDAR PROCR SLC41A2 BAMBI ATG3 MARCKSL1 NPAS2 REEP3 AP1G1 ARPC5 UBA3 NUB1 TCEAL9 PRCP TC2N ANXA8 GDF11 PLCXD2 ABCA5 MYL12B THOC2 BORA TPR LOX PRKAA2 RHPN2 DAAM1 NEXN BIRC6 CD109 TRIM32 YWHAH REST MBD2 CEMIP2 DDIAS ROCK1 PPM1H PPP1CC EIF4E LMBRD1 SRGAP1 RSRC2 GLCE GREB1L TRIM24 MDN1 ZHX3 MRRF DAB2 EED ADIPOR2 RAD51AP1 SOCS5 TM4SF1 BAG2 H3-3B ADAMTSL5 GATAD2B PRKCI HNRNPA1 DHFR CAP2 TMEM263 RASA2 MAT2B HECTD3 UQCRH SEC31A TBC1D1 DMXL2 ESCO2 GPCPD1 CCDC34 CLSPN RPS27L HOXA10 NFYC PSMG1 PEX2 DSEL FBXO43 RELCH NFIB TMEM41B KDELR2 DDHD2 SERTAD4 CHMP2B FANCM CAV2 ORC3 RGL1 TMEM37 STRN3 DCP2 TNFAIP2 TXNDC9 CTSZ CAP1 TSPAN1 FRRS1 TUBGCP5 RNF4 TRAPPC4 CPM DSG2 DLG3 IFI44 MARCKS MINDY3 TUT4 VEZT PPP2R2B BDKRB2 TBC1D15 SLC2A4 PHF20 FANCA PTBP2 CBX3 INTS13 ART1 ALG10B DNMT3B ADD1 PRMT9 FOXRED1 SMARCA1 DIAPH3 GEN1

Column: 41418_2022_970_MOESM5_ESM.xlsx-Sheet_1-Unnamed_8
Caption: and 711 downregulated genes were unresponsive to erastin (p value < 0.05) (Supplementary Table **4**)  Supplymentary Table 4
Genes (635): EPB41L4A CAP2 PRCP BAMBI BBS10 DYNC2H1 PLS1 SRBD1 MAT2B MCM8 OLFML2B FRRS1 UBE2L3 PALS1 PEAK1 ADNP STRN3 SMAD2 RALA TPR TSPAN11 PDCD4 RSRC2 FGD6 NUB1 CAV2 ACSL4 ARNT DTL CEP44 HDAC5 RAB21 ANXA8 THOC5 DEPDC7 AFG2A GJB5 NLK CSE1L PTPN12 PHKB STK17B INTS13 ACTR6 C19orf53 RHBDL2 RAB9A TESMIN EPHB2 SLC16A7 HPSE TNFAIP2 RARRES1 ALDH7A1 TMBIM1 PRKAA2 REEP3 BAG2 ARPC5 TDRKH WNT5A LPCAT4 PRKDC ADIPOR2 DAPK1 LRRC20 RAB27B NXNL2 PROCR PLAC8 MYCBP2 WDR41 PLCXD2 VWA7 SEC14L1 FANCA OSR2 MYO1E NDUFB3 TRIM69 TMEM92 IDH2 DLG3 ITGB8 ACSL3 CLSPN BOD1L1 DHFR CKAP2 PIK3CA UQCRH RYR2 CPS1 TC2N TSN AAK1 NDUFS5 PHF20 PPP6R3 REST PRKCD TMT1B SLC41A2 AP1G1 CCDC68 NUP37 ABHD17B MPHOSPH8 PNRC2 SRGAP2 NFATC3 IFI44 NUMB BBX AQP6 ATG3 RAB8A DRAM1 SELENOI MTARC1 MARCKS CCNG1 SERPINA1 ANKRD36 RIMKLB GRAMD2B GNAI1 CPT2 DOCK4 SREBF1 SIDT2 KPNA7 ROCK1 CD109 RNF11 CEP76 PGM2L1 BRIP1 MAD2L1BP TMEM45B NIF3L1 SPR TBC1D1 ARHGAP5 ACOT9 PAM TGFBR3 LRRFIP1 CUL4B MUC5AC CBX5 RCC1 COX17 STARD10 WSB2 MYL12A NFYB KMT2E NEXN MIER1 SDC4 SPTSSA HAUS8 MAST4 CSGALNACT1 MAPK1IP1L H3-3B CAMK1D TUBD1 ITSN1 TM4SF1 CENPQ C1S ATP5MG KCND1 FPGT KCTD3 HRH1 SORL1 UBASH3B HIP1 OLR1 ARHGAP28 EXOSC7 TSPAN1 P3H2 RXFP1 RPP30 H1-0 CALB2 ST7 SSH2 ZNF326 ELOVL2 RAB8B PPP2CA PAPSS1 CD83 PTPN6 BARD1 GPCPD1 RAB42 UQCRB MDN1 CDH16 ADD3 VDAC3 PLEKHA2 DSG2 ART1 EGFR SELENOP LYPD6 DDX46 CNGB1 CEMIP2 TFAP2C MRRF GABARAPL1 FBXL2 PICALM ABRACL HSD17B4 EED TBC1D15 PARP8 KIF3C MPP7 CYP3A5 MBOAT1 SOCS5 RAB32 TCEAL8 TRIM32 SEC31A INHA MLLT3 RAD54L MGME1 TDP1 RB1 SOX15 TENM3 ANKRD50 GREB1L GABRQ SCARA3 NDUFS1 SAMD8 CTSV FANCI H6PD STOX2 TENT5C RCOR1 SLITRK5 KPNB1 SQOR C2CD3 PHIP BORA FER SEPTIN3 ACP2 PHLDB2 STAU1 CSRP2 TLCD1 MRPL33 ANKRD17 RRAS CNNM2 PRKCH GLB1L PLEKHH2 PPP2R2A EIF5B NREP SMARCA5 MYO7A ITM2B FBXO43 NSL1 TXNDC9 AFAP1 FERRY3 CHML UBA3 PHF23 KMT2C TIMP2 CCT4 RAD21 FAM111A CAP1 SCAF11 RPS6KA1 PLLP RAD1 PRMT9 SOX13 PSMA5 RPA3 NF1 FANCM FNDC3B IWS1 LPIN2 SKAP2 GLCE RNFT2 DDHD2 HLA-DMA ZWILCH UBL5 TMEM41B ANXA8L1 TCEAL9 MAPKBP1 BTG3 PDE4D STMN1 ARHGAP29 SMC2 PDGFRB NBEAL1 FABP3 MBD2 DDIAS LSM3 VIRMA RBMS2 PLCXD3 PPP2R2B EIF4E OSBPL9 STXBP1 LMBRD1 PRKCI ZNF462 ALDH9A1 HID1 ANO10 BIRC6 KDELR2 S100A6 DMXL1 GGT5 DARS2 MILR1 SEMA3C DAAM1 SMARCA1 CDC27 GNAI3 MBOAT2 KREMEN1 PJA2 NIPAL1 GBP3 REPS2 USP48 E2F7 ROBO1 RFWD3 TMEM263 CHRNA4 ETNPPL IFIT1 CPM DENND4A HSP90B1 CTSZ SLC27A1 RTN4IP1 HOXA10 MOB4 TTLL5 KAT7 TFB1M LIN9 PPP1CC PRRG1 TRAPPC1 FUNDC1 FRK DIXDC1 SVEP1 PSMC1 PCID2 TMA16 MED14 IGFBP6 WASHC4 USP24 CEP295 DAB2 USP4 PDE3A SLC2A4 PTPN2 ALG10B RARG TBC1D23 ADGRG6 ADAMTSL5 MYCL LOX H2AC11 MAP3K14 IMPA1 SLC25A35 CBL PSMD12 PPT1 HIF1A MELK RBM27 CS LEPROT SAR1A PSRC1 RNF122 PARP2 FOXRED1 IL18 TUT4 CAMK2G BCKDHB APOBEC3C SRGAP1 PTBP2 EPG5 ATP11C PANK2 GPR37 U2SURP TBL1XR1 MAGI3 SNRPG ADD1 HSD17B11 DOCK11 ZHX3 DNMT3B NDC80 ZNF641 ATP7A TMOD3 DCP2 MCM10 DMXL2 NECTIN2 ASIC1 WFDC1 MLH1 TMEM37 NEMP1 SPON2 ATOSB PRRC2C ABCA5 ENSA CMC2 MRPS18C SLC16A6 EEF2K PSMB1 ERCC6 OBSL1 CACNA1E BMP2 CBX3 ANK1 UVRAG SWAP70 MARCKSL1 FRYL GBP1 C9orf152 ESCO2 HECTD3 NXPE3 FAM120C RNF4 CTTNBP2 APEH LRP1 KLHDC10 PDS5B VEZT EEFSEC HERC1 CILK1 OPN3 HES2 NFIB SEC62 SDR16C5 PTPRH SEC23A ETV1 CENPM E2F8 OSBP2 GDF11 DSN1 CASP6 HPGD TRNAU1AP TMTC2 KLRG1 FBXL5 MS4A7 VPS13C DZIP3 ITGA1 ETAA1 CACNB3 RAB26 CRBN ADSS1 HNRNPA1 TRAPPC4 DYSF MAP2K6 MRPL22 RHPN2 RCCD1 GALNT7 CXADR AGPS PEX2 RNF182 CLMP IQGAP1 LRBA SLC30A3 KIAA1143 SEPTIN7 BRCA2 PSMG1 LRRC42 DEPDC1B YWHAH TAOK3 ORC3 ZNF407 COG4 MYL12B SERTAD4 ZFX RAPGEF3 CNTRL ASZ1 TM7SF2 STC1 RELCH MYO7B IRF2 NPAS2 ERI1 EFEMP1 C18orf54 DSEL ATAD2 DHRS3 BTG1 LRR1 NSUN6 NUDT15 RASA2 RPS27L EDAR MAN1A1 DIAPH3 TBC1D8B WNK1 PRMT5 CCDC34 GEN1 LMNTD1 GMDS RGL1 ARHGEF12 XPO6 CHMP2B RIF1 RAB31 RAD51AP1 BDKRB2 THOC2 PRSS8 ERAP2 FAT1 ERC1 MACF1 TMEM60 GATAD2B RLF MINDY3 TNFSF13 CD55 FAM107B SUGT1 MSL1 BICC1 BLM DGKH UTRN FRMD4B MPV17 TRIM24 SPTBN1 RC3H1 GOLGB1 KNTC1 ROCK2 USP12 ANXA2 TUBGCP5 SUMO3 CA5B ELOVL5 RASSF8 RDH11 NRXN3 SLC37A4 CHST11 PTPRQ MBNL3 PPM1H ZFC3H1 PCF11 NFYC

Column: 41418_2022_970_MOESM4_ESM.xlsx-Sheet1-Supplementary_Table_3
Caption: comparing the gene expression differences caused by knocking down NEAT1. As shown in Fig. **3**  Supplymentary Table 3
Genes (1820): CCL5 R3HDM2 SH3PXD2B ZNF746 POU6F1 ABCE1 ZSCAN29 ETV5 FOXJ2 MAN2A2 F3 EXOC2 NDUFV1 OPTN INHBE KRT7 STK40 GGN MBD3 TMEM192 ZNF622 NUCLEOLIN COX7A2L SNPH LRRK1 HDDC3 NCK2 FBXO30 RAB11FIP3 AVPI1 FAF1 IFRD1 SLC39A14 CCN1 RHOBTB3 SLC26A11 SARM1 MT-CO2 DCUN1D5 RIOX2 PFKL SYDE2 RECQL5 TSC1 ZNF623 SERP1 ARHGEF17 MEX3C NAAA PGLS ARL13B PER1 NCKAP5L SPIRE1 DPP7 SIX2 PPP1R3E PAWR QNG1 MGST1 LRPPRC DDX27 RNF166 CPNE7 PIGT COQ4 SMARCA2 TOMM20 HES6 GGCT MYO5A GOLGA5 PIGX WIPF1 TBL1X SCN3B SLC38A7 FNBP1 FRA10AC1 OPLAH GTPBP10 TRIM36 PPP1R26 LYRM4 PHLDA1 SYNCRIP BRD3 NPRL3 ZFP30 FBXL14 RNF6 ANKRD11 ZNF248 PMVK FRY GOLGA7 RPL22L1 RPP25 DNAJB1 ENGASE CLASP2 SERPINI1 BCAS2 G6PD PXK GADD45B DHX36 ORC5 ZNG1E DENND11 ULBP1 FAM168B HTRA1 PTPN9 TLX3 TOR3A ZNF134 ENOPH1 RAPGEF1 PHF20L1 CPNE3 CCND1 AAGAB BPHL TLCD4 GABBR1 TXNIP ZNF146 BLVRB FBXL16 PLIN4 ZNF195 RNASEH1 PA2G4 CES2 RPL9 NVL SKI EIF4EBP1 STAT1 POLB RPL4 VTN GTF2H3 PID1 CCDC112 E2F1 TTLL1 POLR3C PRR5L MEGF8 AUP1 PPP6R1 TEF EAF1 FBXO4 DBP LAMC3 MASP1 INVS LZTFL1 MARK3 LTO1 GNG11 TRAF3 ZNF81 HIP1R RPL32 RPS27 HINT3 ZNF605 PER2 MAL2 DDX49 AKIP1 NUDT19 AGAP3 RHBDD2 EZR ZNF181 TIPARP PDK1 NECAB2 DCTN4 SLC41A1 EPAS1 SLC25A25 MTMR12 TBC1D2B EPGN CHD1L RXYLT1 CIBAR1 ZNF37A SOWAHC PLRG1 ZNG1A PLEKHA8 ZCCHC2 OSGIN1 MT-ND6 INO80E SSH1 NCR3LG1 C2CD2L STRIP1 PLCG2 RPLP1 SLC66A1 MAD1L1 KCTD5 METTL5 MAN2B2 AHRR NCBP2 RELA PELI2 RPS6KL1 ZFTRAF1 GPX8 FYTTD1 JUN N4BP1 COLGALT2 PCMTD2 BCL2L2 NUMBL ZNF862 PIM1 ZNF32 IFT52 PPCS ZNF749 TRIM68 TSKU DHX34 ZNHIT6 SOX12 INPP5B WDR3 PTER TMEM43 JDP2 UFM1 P4HTM NADK LHX4 SLC13A4 STYX AMMECR1L LZIC ME1 NDOR1 CDH2 RGS20 MOCS3 ENTPD6 PTPRU XPOT MB ICE2 TMEM116 BCL7A R3HDM4 TBC1D5 NBPF1 ITPA MIF4GD COG5 MSRB3 GTPBP2 RPS13 TRIM16 PLEKHM2 CTIF PRMT6 MRC2 ZNF12 OGT ARL2 RRP1B RBAK MTIF2 DCAKD RPL14 RASIP1 GRHPR SLC39A6 WDR73 KIF7 ATIC PITPNM3 DNPEP RPL10 SAMD12 LAGE3 EFNB1 CPSF6 EFL1 SPG11 ACP6 TCEA1 PQBP1 IDNK EID3 TRIM44 RABIF SPATA20 GDF15 MPP3 PPP4R3B BRI3BP NIPAL2 FGF21 CEBPG NOLC1 RBCK1 WDFY2 BTRC CASD1 TTC13 LRRC75B EIF2S3 CDK6 RPS18 PPIF TSG101 ASNS EEF2 HERPUD1 AATF NSA2 IFT140 CCAR1 HTRA3 POLR1D ASPHD1 RIOK2 SURF1 TRA2B TRIM4 PACSIN3 CASC3 HSPA1B DRAP1 DDX21 PEA15 UTP11 AARS1 FYRD1 ANKZF1 ELK1 GPT2 VRK2 RPL6 SIK1 BRD4 HOXD9 MEF2D HLCS TRIM14 ZMYND11 DESI2 BRPF3 TMEM198 PACC1 PXDN KLHDC4 PAXX ZNF598 DGCR2 GTF2IRD1 CSNK1A1 ETS2 FBXO41 HIRA ZNF419 PPP1R15B CALCOCO2 C8orf33 IDS VIPAS39 PRAG1 KRT16 MAPKAP1 RPS6KA4 ABCA3 RBM22 CCDC50 PITHD1 USP20 MGAT4B POGK KDM6B ZNF532 ZNF594 MBLAC2 PRKAR2A PYGL CEP250 IFI35 MAN2A1 JAG1 DDIT4 CCDC78 LYRM1 SNAPC5 QTRT1 PPP1R14B PRX TTC19 EVC PRSS16 RIMS4 FKRP XPO5 GCLC RPLP0 TRPM4 CXXC1 ATP6V1G1 RPP14 GRPEL2 TRIM26 ZNF3 USP47 NHP2 SIGMAR1 ALKBH4 PNPLA4 NDUFAF2 MT-ND5 ALKBH8 NFE2L1 NUAK2 FAM91A1 TMEM209 DCP1A MOCOS ZNF268 STK35 UBE2J1 METRN STK39 ARIH2 CDCA7L CAPN7 ANO2 LENG8 ERFE QSOX1 ARK2C SH3GLB2 SIN3B SACK1G STC2 FAM120AOS MIX23 DGAT2 ALKBH5 HLTF AKIRIN2 ANKMY2 MX1 EPHA10 ALDH18A1 ZFP62 LOXL2 DLG1 NIBAN1 RSL1D1 BCL2 BCL7C FBRS GLT8D2 CASP4 ZBTB21 FADS3 SMIM13 SLC1A5 TFDP2 PATZ1 DNAJA4 MYBBP1A KCNJ2 HNRNPH3 CCNL2 IFRD2 MRPS2 KCNC4 ZIC2 BRD1 NPM1 TKFC VPS28 MST1 EIF1 ZCCHC8 CDK4 CLYBL ARHGAP26 ING5 ZC3HAV1 CAMK2N2 SOS1 PRELID3B AGAP1 UHRF1 MCM6 ISL2 KRT17 HNRNPH1 WASHC2C NUCB1 TGOLN2 CRTC1 SNX19 EXO1 IFT43 MKKS RNF146 WDR13 KIF21B DVL3 MT2A BTBD2 ITPR3 NIFK IRS1 ATXN2L SHMT2 DKC1 VHL TSSK6 PDCD5 ABCC3 N4BP2L2 RAD17 OTUD3 WDR31 MCF2L2 AKIRIN1 HSPA1L ARB2A MON1B TSPOAP1 LMLN ZNF239 NOTCH2 ANKRD42 SCNM1 PSAP SATB2 NCS1 KIAA0232 CLDN1 ASPH ZC3HAV1L NAMPT AK3 LRRC27 SMG1 PCNX2 BBC3 HOXD8 SMKR1 RPS6 STRADB CFD MEX3D LARP1 MEGF9 TNPO1 MCM2 MVB12B GNPDA1 TSC22D1 ETV2 ENC1 CEND1 RPL5 CYP39A1 SLC22A15 SENP6 MRNIP LYAR EPC2 CRYL1 AGPAT3 RFX3 SRA1 IQCB1 GAA AKTIP EDF1 LTB4R HSF1 ITGA3 CSNK2A1 KLC2 RND3 JPH1 TFEB LARS1 PMAIP1 POGLUT3 YWHAG RPS2 CLCN4 DOP1B NDUFS8 ZNF500 MTHFD1L FAM220A SLC7A1 SLC25A22 CSF2RA EPHB4 BLTP3A TRIM25 ZFP90 ENOX1 HYOU1 KLHL42 DNAJA2 RASA1 SLC48A1 ZNF497 GTF2IRD2B KIFC2 AP3B2 ELMO2 CHKA SERPINE2 SPTBN2 RPS19BP1 USE1 TAF9 CHAC1 PKD1 PYROXD1 PPARD CEBPB CLBA1 ASAP3 PNMA1 PPP1R15A VTI1A TESK1 SLC9D1 FAM13B PLEKHA1 ZNF592 CIRBP PSMF1 TRIM35 DFFA HSD17B10 MAP3K11 RAD23A CSNK2A2 RING1 MRS2 ZNF84 NOP56 FZD6 DMD KLHL26 PNO1 ABL1 ATP13A2 SLC12A7 KMT2D OS9 SLC34A3 SOCS2 ALDH3A1 ENDOV PRCC LEMD2 SLC25A51 TLN2 CCDC171 CERK TXNRD1 OSBPL6 DUSP4 GART TMEM33 ARPIN YPEL5 TRIM11 FKTN LPGAT1 ALKBH3 NMNAT1 XPNPEP3 KIRREL1 ATP6AP2 GIT1 DESI1 FAM50A DUSP7 USF2 ULK1 PACS2 ZBTB35 RNF14 CRAMP1 CAPRIN2 CDC42EP1 MTSS2 CELSR3 SMCR8 SMOC1 CSF1 TMEM134 QRICH2 GCLM RHBDD1 CCNB1IP1 ADCK2 ZBED3 NUP43 SERPINE1 CGGBP1 EIF3A EXOSC6 BRMS1 GIGYF1 RHBDL1 NPM3 HMOX1 SNAPC2 OGFOD1 AKT1 RPL18A VPS72 PRDX5 UNG NMNAT3 NOL7 TSC2 SLC16A8 ZCCHC7 NAT10 NLRP1 NFIX PATL1 KIFC3 XRRA1 TP53 KHNYN CMTM4 C11orf68 PSPH SEC61A1 MEAF6 TNFSF4 ARL6IP6 EVI5L PIP5KL1 RCN1 NT5M GOSR2 P2RY11 NUFIP2 PRPF3 NIPSNAP2 INCA1 SPRY4 MACIR DGKZ CAMKK2 YEATS4 PHYKPL AFDN FTH1 CSTA LHPP IL1B ECE1 CPNE1 USP36 SIKE1 ARL4D THAP4 SMAD7 COMMD10 GPALPP1 PHPT1 CCDC91 RNF113A ZFYVE9 KYAT3 CDCA7 SDCBP2 AP1AR MYOF HAX1 FBXW4 PHGDH ERCC4 ZNF282 KDM4A SH3YL1 PKN1 TRIM2 ANAPC13 ZHX2 GPC1 MTHFD2 RSL24D1 SOCS3 DYNC1LI1 EMC10 FICD AGA AJM1 EXOSC8 SRM LSM10 MYC ARHGEF2 SEC31B SPSB1 AIRIM MORN4 MAMDC4 CFAP36 DCLRE1A SH3D19 TMEM268 BCAS3 SLC7A11 RNF10 ZNF260 RFNG NFYA BBLN NMRK1 TPRA1 YTHDF1 PIGH CLCC1 MXRA7 TBC1D16 SETD7 CDC37 PDCD11 POLE4 SNX18 CCDC174 GLRX3 GNPDA2 PKIG EEF1A1 PABPC1 CEP20 RAB11FIP5 STK24 RPS7 TNK2 ARMC10 GOSR1 LAMB1 DTNBP1 PRKCSH LDLRAD3 TCF12 TUSC1 KLF10 RBBP4 RNF187 IFT54 OLA1 HPF1 LSM14A NBDY TKT KLHL21 RPL13 CFAP97 TXLNG RPF2 NDUFB7 ANXA3 NCOA5 ATF1 FOSL1 NR1D2 PRDM4 PCK2 SINHCAF BAIAP2L1 TIMMDC1 UBE2I FAHD1 HCN4 FECH YARS1 GABPB2 KLHL35 NUP58 SFSWAP UROS MRPL1 RCN2 AKAP7 FOXP4 TSR1 ZFP36L1 ASCC2 SLC25A36 RPL22 FAM149B1 DDR2 CEACAM19 ORMDL1 SEPHS2 TMEM38B ZPR1 BCAT1 CBS NALCN RPS12 CSK BTF3L4 MLXIPL LTBP4 ZNF791 VAMP4 PLXNA1 RXRA DDHD1 HR BET1 FLAD1 SQSTM1 NARS1 ZC3H8 CPSF7 PLD6 PPM1E TAF12 RABGGTB ENTPD5 SLC6A9 OSTM1 CDC16 ODAD2 MYO9A TRIM41 TUBE1 CEP120 ARHGEF7 ACD KDM7A NDUFS4 MRPS22 TXNL4B SH3BP2 SLC30A1 CYP27B1 RRS1 DDX31 TPD52L2 BET1L ZNF776 UBXN2B PRICKLE3 TTC7B SECTM1 EIF3G JADE3 DGKQ ZNF566 TBC1D9B ACTR3 LRRC8D SORCS2 BCL2L11 PSKH1 AHCYL2 NUDC TERF2IP TIAL1 ADAM17 KRABD3 LCMT1 CNDP2 NGRN PPP1R3C KLF6 EIF3C HMX3 WDR43 MED23 RRP1 SPINDOC GOLGA8B WIZ CCNJ TSR3 MIA2 AJUBA HSPA8 RPL27A WASHC2A NSMAF NACA RTCA BEND3 KMT2B RPIA REPS1 FAM177A1 NT5C2 NDUFA13 TNRC18 TMEM79 SRPRA AMMECR1 ATP5F1D STX16 COMT TXNDC12 TPBG SRF LRRC47 CACNA1D EPRS1 PAPPA UGGT2 SGPL1 INTS15 MYH9 TRIM8 SLC23A2 EIF1AX LONP1 TLCD2 E2F4 GSR NSMCE3 TJAP1 ARG2 TOMM34 ZNF768 CUL9 TIMM44 FAM86B1 CRLS1 ARMC5 CFAP263 ZNF496 GFOD1 PHKA1 GTF2E1 NUBPL CITED2 C17orf75 LSM14B NPR3 PARD3B NDEL1 TAF7 ATF3 TMEM250 GOLM2 VPS4A SLC35E2B TRIB3 PLCD3 IFT38 ABHD4 RAB3IL1 PYURF RUSF1 NCF2 TXNL1 TAF3 NUP210 SUMF2 IKBKG KEAP1 NRCAM LAMP2 PLEKHG4 ZNF839 CSRNP2 FOXL2 RTL6 SLC43A1 TOB2 CDC34 CAT FBXO22 HSPA9 PRNP ANKRD40 ETV4 BMP6 LRIG1 ZNF48 SUPV3L1 RIOK3 DCUN1D2 SLC25A38 PARP6 RIN1 FZD1 EIF6 WDR45 SERPINH1 MGAT4A BICRAL PEAR1 IGHMBP2 PRKAR1B ZNF251 JMY ABHD14B ATF4 TSC22D3 NPIPA1 FAM204A SLC31A1 DGCR6L UTP14A CCNY SLC25A37 ABT1 NUP98 RNF135 GSTO2 ZNF189 VSIG10L2 FHIP2A MLST8 HEMK1 FAM219B ASS1 SLC30A9 ITPRIP EIF3J KLHL36 BBS2 C5 OTUD7A ATXN7L3B UBXN1 PRSS56 NEBL RBMX2 IGF2R DBN1 RAB3GAP1 TET3 GTF2H1 IL6 MTX2 ECPAS RNPS1 MAFF MT-ND1 THYN1 GFPT1 MAPK15 NCOA7 IMPACT FBXO25 TICAM1 AKR1C2 ERAP1 ARHGEF4 FOSB APC2 CDKN1A MIOX FAM167A INPP5E NSD1 LZTS3 RILPL1 GUSB CCDC88C OGFRL1 ZNF286A TMEM9 GLRX2 IRAK1BP1 IER5 RPS3A PSTK AXIN1 MRAS CHMP1B NAP1L1 DHRS7 HSPA13 CANX TUG1 HYAL3 SLC2A3 KLF11 FTL PPFIA1 JOSD1 TMBIM6 FAM193A DUSP5 EAPP THOC1 AMPD3 LMNB2 RHBDF2 DCAF4 ELP5 BTF3 PUS1 VAT1 PCBP2 PAQR4 ZNF74 ADM2 USP28 VEGFA CRKL SH2B3 UNKL PABPC4 EOGT NKX3-1 SIM2 MCM3 PIP5K1B ZNF764 MFF TRAPPC6A GCC1 GID4 SOCS7 RTRAF CADM4 DNAL4 CLDN15 RRAS2 RPL36 SDSL C19orf12 ECH1 BLOC1S3 IDUA CLCN5 PARP3 PHLDA3 LYSMD4 SET CTH DDX17 EIF2S2 CTU2 SACK1A SRSF8 TTC1 TP53I13 CREBZF PM20D2 CPD CILP2 ZNF512B TNFRSF21 ZNF202 VPS26B WWC3 SNTB1 ULK2 CRY2 ZNF140 TGFBR3L RABEPK ZNF263 SH2D4A ZNF629 GRB10 C12orf76 TNFRSF25 ENTR1 TCTN1 VTI1B PARN C9orf72 MIB2 NQO2 TIMP4 BANP KIAA0753 NOB1 UNC13A SART1 SNED1 CNIH1 SLC38A1 TIPIN YIF1A ASB13 ODC1 ZFR AASDHPPT STARD3 PIR ADCY3 STX10 FAM120A PEPD MECR GNL3L SVIL ZNF391 SERINC3 ANKRD9 MAFG PDPK1 IMPA2 CHURC1 ZNF302 IGFBP4 NEO1 RELB NAA30 MCUR1 TMOD2 AP3M2 LIAS ADO SPRED3 ESYT2 USP19 MRPL3 MEGF6 LARP1B YJEFN3 DERL1 PAIP1 TRMT1 ZFAND1 RC3H2 ZBTB40 NUDCD3 AIF1L DNAJC19 CARD9 CCDC93 EIF5A2 VLDLR CXCL2 SLC35F6 PIP4K2B SERTAD2 KLHL24 PLGRKT ZC3H7B ZNF621 PRELID3A PYCR2 TFE3 TXLNA SEC63 EP400 CIZ1 NABP2 RNF170 RABL2B PPM1M BMP8B EIF2AK4 FLOT1 MT1E IFT57 APOL6 CPE DIS3L TOM1L1 PHF2 PCM1 FNDC10 RCBTB1 FAM174A HRK FHL1 TMEM267 SSNA1 CDKL1 GBP5 TCAF1 ADAMTS13 COL15A1 RHOD AP3D1 SCAMP3 STX8 CYCS MCRIP1 SGSM2 CBLL1 RAB12 CLIP4 SENP5 CROCC CST3 LSM12 ESPN TMEM254 KLF4 CDV3 TGDS KNDC1 ABCC1 SPECC1L EOLA2 RBM18 GADD45A RSAD2 ELK4 ATP11B PITPNA ZNF646 VEZF1 NR1H2 VPS37C SESN2 ZNF800 TOP1MT XBP1 PRKX SLC16A5 NQO1 PALD1 GOLGA1 MYO5B ACSF3 SCO1 CTPS2 SEZ6L2 BEND6 MAF1 SHANK3 PLD3 MTURN LMNTD2 POR IRGQ GTF3C3 FGD1 SLC47A1 VPS41 TFAP4 PTPN11 NEK4 THBS1 PYGB NOTCH1 CRCP DDRGK1 ECM2 TANGO2 PROSER1 PITX1 PLK3 PDCD7 VPS33A FYN ZCWPW1 KRCC1 TIMM9 DYM MRPS16 RP9 AGFG1 KIDINS220 TNFSF12 TMEM167B ANKRD27 TMCO4 SEC22C ZNF398 RRP12 TSPAN3 RPAP2 NDUFAF6 TMEM168 PARD3 DLX1 SLC7A5 TMEM115 CLN8 AZI2 PRMT2IP KATNBL1 HGS STMN3 DNAJB4 CLPX RALY KIF1C MCFD2 COPB1 ZNF333 LTAP1 TMEM14C MRPS18A SPIN3 SVIP IFIT2 MRPL24 RPL12 TFRC FOXL2NB TNFRSF10D GPANK1 UGDH RPL19 POLDIP2 SNRPC CCDC59 ZXDC EZH1 ANAPC16 COQ5 SAP30L PHF8 SNRNP48 TBC1D24 AVL9 IRAK1 IRF2BP1 RAB7B ATF6 ZNF624 FERMT1 TBCEL ZDHHC8 CRELD1 MAX SEL1L3 CC2D1A DUSP1 TBCC NPL ZNF783 ZNF420 ZNF655 NSMF HPS1 RPL28 OXCT1 DVL1 INPP4A RBM38 PSME3 FUT1 CBFA2T2 ARPC5L WRN MARS2 MTX3 ENOSF1 GYG1 ZFP14 GNG13 PRRC2B MC1R THAP3 NMI IPO5 PHYH UNC119B TSEN15 CZIB TARS1 VAMP2 ZNF358 ZNF674 USP40 SMG5 PLAGL2 BORCS7 SEC11C TMEM184A FIBP PUM3 SH3KBP1 KCTD15 LAMB3 CAMSAP1 DENND1A ERRFI1 PXDC1 HKDC1 POFUT1 PLAC1 AK4 TOP3A AMOTL2 BRF1 FLRT1 SMAD4 ACTR3B TBC1D19 SLC16A13 ADGRG1 CCDC25 USP1 RALGAPA1 GPATCH8 ZNF664 RNASEH2B EPHX1 NOSIP DENR ZNF777 FNBP4 EGR1 TENT2 PEMT GATAD1 CDC42BPA NME6 IARS1 RNH1 CXCL16 ZBTB41 IL15RA COG8 WARS1 OFD1 DNASE2 SRR DNAJC10 MED10 ATP5F1B SLTM PRMT3 ZNF770 GUCY1A2 BAP1 USP11 IQSEC1 DUS4L THSD4 AP5B1 CHCHD6 MAP3K2 CCN2 TPT1 URI1 FBXO31 PRPF19 TMEM14B TCHP LMO4 CBX4 AEN KLHDC7B KMT5A MECP2 WDR45B TMEM109 ZFAND3 IL1A MAPK6 CGAS SF1 ERP29 ZNF275 IQCE PROSER2 ZNF518A MFHAS1 PAQR6 SEL1L ZNF322 ALDH6A1 NNMT NKAPD1 MUS81 ASPNAT RAD51D OGA SAMD1 DUS1L INSR USP25 FKBP9 NIP7 DUSP6 PARVA MAP2K5 ZMYND15 AMIGO2 HAP1 WNT9A GPAA1 AMH SLC3A2 CLIC4 MID1IP1 IDH1 KARS1 DDIT3 FHDC1 GOLGA8A PFDN2 FAAH BIVM C15orf40 TIMM10B LAP3 IL3RA CARS1 PCBD2 THG1L ZKSCAN8 GHITM KCMF1 DXO RNF185 ABLIM1 GPR153 PYCR1 FAM171A1 ZDHHC11 MZT2A TCEA2 ALDH3A2 PTBP1 UNC5B GRIPAP1 SLC1A4 AGPAT5 NUPR1 BEX2 MAPK12 MIMS2 ANKS6 RFXANK THAP5 EMD HHAT NTN4 AGO4 SMOX MAML1 SBF1 GKAP1 GTPBP6 DNAJB9 TIMM50 SYF2 PRKACB PPARA STIM1 DCTD STX4 PUS7 IMPDH2 ZBED4 SPHK2 CEP164 EPB41 CCNQ MTDH HECTD1 CMSS1 TRMT61A OBSCN CTSL PCBD1 ZNF24 GDAP1 AMZ2 ARGLU1 ZP3 TBC1D20 ABCC2 ZNF354A MORC4 ODR4 RNF41 BSG ALDH5A1 TTLL11 ACBD6 TMX3 CTTN BOD1 CREG1 WHR1 SYMPK POLR3E PSAT1 RAB6A LARP6 MNT COX11 GOLT1B FKBP10 TBC1D14 ITPRIPL2 AP2B1 ALDH2 AIDA MCIDAS PHF5A PABPC1L PTPRM NEURL4 EN2 ZNF296
